Paper: PMC6054648
Source: Rummagene, which extracts columns of genes from supplementary tables. Genes are given as human symbols even where the study used another organism, and not in the table's order.

Column: 41467_2018_5167_MOESM4_ESM.xls-GO_Pathways-Unnamed_33
Caption: reporters upregulated in Mreg-cocultured CD4+ T cells according to Gene Ontology pathways (Supplementary Data **2**)  Supplementary Data 2
Genes (372): ABTB2 ACTG2 ADAMTS14 ADGRG5 AFDN AHI1 AKAP5 ALPK2 ANGPTL4 ANK1 AP1S3 APBA1 ARAP3 ARSG ASB2 ASMT ASPNAT ASS1 ATP9A ATXN8 B3GNT9 BAIAP2L1 BATF3 BBS7 BEND4 BFSP2 BIVM BMAL2 BMP7 BSND BSPRY BTBD19 BTNL8 C2CD4A C2CD4B CABLES1 CACNB2 CALHM3 CAMK1 CAPN12 CASP12 CASQ1 CASR CBLN3 CCDC171 CCL5 CCR4 CCR8 CCR9 CD274 CD38 CDC14C CDCA7 CDCA7L CDK6 CDKN2A CDYL2 CEACAM1 CEACAM3 CEND1 CENPV CFLAR CHDH CHPF CHST3 CHST7 CIMIP2B CKLF CLDND2 CLIC3 CLNK CMTM1 COBLL1 COL6A3 COLGALT2 COMP CREB3L3 CRTAP CSF1 CTLA4 CXCR6 CYB5R2 CYP7B1 CYS1 DAPK2 DDX4 DENND6B DLL3 DMGDH DNAAF4 DNAH10 DNAH11 DPCD DPY19L1 DUSP10 DUSP16 DUSP4 DYNC2H1 DYNC2LI1 DYNLT4 DYRK3 E2F1 EBI3 ECEL1 ECSCR EGR4 ENPP1 ENTPD7 EPAS1 EVI5 F2R FADS3 FAM110C FAM167A FAM43A FARP2 FCRL3 FERMT2 FEZ1 FGGY FHL2 FOXD1 FOXP3 FSIP1 G0S2 GADD45G GALM GEM GGT1 GGTLC1 GJB6 GJD3 GK GLDC GNA15 GNG4 GPR35 GPR68 GRHL1 HACD1 HDC HELLS HES5 HIC1 HOMER2 HOXB9 HS3ST1 HSD17B2 HSD17B6 HYAL3 ICA1 ICOS IFT56 IFT81 IL17C IL17F IL1R1 IL1R2 IL22 IL2RA IL3 IL4 IL5 INA INPP1 IQSEC3 IRAK2 ISM1 IZUMO4 JOSD2 KAZALD1 KCNA2 KCNG1 KCNK1 KCNK5 KCTD15 KHDC1 KLHDC9 KLK1 KREMEN2 KSR1 LAG3 LAIR2 LAMB3 LEPR LETM2 LGALS12 LIM2 LMCD1 LRG1 LRRC32 LRRC34 LRRC61 LRRC75B LRTOMT MAF MAN1A1 MAP1LC3A MAP7 MB MCAM MCTP2 ME3 MLF1 MPHOSPH6 MPP3 MPST MZB1 NANOS3 NAPSA NCALD NEDD9 NFIA NFIL3 NFKBIA NFKBID NIM1K NIPAL2 NKD2 NME7 NMUR1 NR4A3 NR5A2 NRARP NRSN2 NT5DC2 NTRK1 NUDT21 OAZ3 OBSL1 ODAD4 OR52N5 OSBP2 OTUB2 OTUD7A OXCT2 P2RY14 P4HA2 PALLD PANK1 PAQR4 PARD6G PARPBP PDE4A PDGFA PFN4 PHLPP1 PIGQ PIP5K1B PKP2 PLAT PLEKHG1 PLEKHG2 PMCH PNMA6A POGLUT2 POLN POU2AF1 POU2F2 POU4F1 PPP1R36 PRDM1 PTGER1 PTPN3 PYCR1 PYHIN1 RAB11FIP1 RAB37 RAB38 RAB9B RAMP3 RBBP8 RELL1 RET RGS3 RGS9 RNF207 RNF32 RUBCNL RUNX2 RYR1 SANBR SARDH SDC4 SEC14L4 SEC14L6 SEPTIN8 SETBP1 SFT2D1 SGPP2 SLC14A1 SLC16A6 SLC16A9 SLC1A4 SLC24A3 SLC25A20 SLC25A4 SLC27A2 SLC28A3 SLC35F2 SLC35G2 SLC41A2 SLC44A3 SLCO4A1 SMOX SNX9 SOCS2 SPA17 SPAG1 SPAG4 SPECC1 SPIN4 SPOCD1 SPSB1 SRGN ST7 STON1 STRA6 STRIP2 SYCE3 SYNGR3 TEAD4 TENT5C TESC TEX30 THBS4 TIE1 TKTL1 TLCD1 TLCD3A TLCD5 TMEM108 TMEM120A TMEM217 TMEM232 TMEM44 TMEM53 TMEM89 TMPRSS3 TNC TNFRSF11A TNFRSF18 TNFRSF1B TNFRSF4 TNFRSF8 TNFRSF9 TOGARAM2 TOX2 TPRG1 TRAF4 TRIB1 TRIM31 TRPS1 TSPAN2 TTBK1 TTC7A UCK2 VDR VGF VWCE WNK2 WNT5B YWHAQ ZBTB32 ZC2HC1A ZC3H12D ZDHHC14 ZDHHC23 ZG16B ZNF503 ZSCAN31 ZSCAN9

Column: 41467_2018_5167_MOESM3_ESM.xlsx-Suppl_Data_1B-GeneSymbol
Caption: and IFN-γ Mφ-cocultured CD4+ T cells were returned by discriminatory gene analysis (Supplementary Data **1**)  Supplementary Data 1
Genes (384): ABTB2 ACTG2 ADAMTS14 ADAMTS17 ADGRG5 AFDN AHI1 AKAP5 ALPK2 ANGPTL4 ANK1 AP1S3 APBA1 ARAP3 ARSG ASB2 ASMT ASPNAT ASS1 ATP9A ATXN8 B3GNT9 BAIAP2L1 BATF3 BBS7 BEND4 BFSP2 BIVM BMAL2 BMERB1 BMP7 BSND BSPRY BTBD19 BTNL8 C2CD4A C2CD4B C3orf52 C4orf50 C6orf52 CABLES1 CACNB2 CALHM3 CAMK1 CAPN12 CASP12 CASQ1 CASR CBLN3 CCDC171 CCDC22 CCL5 CCR4 CCR8 CCR9 CD274 CD38 CDC14C CDCA7 CDCA7L CDK6 CDKN2A CDYL2 CEACAM1 CEACAM3 CEND1 CENPV CFLAR CHDH CHPF CHST3 CHST7 CIMIP2B CKLF CLDND2 CLHC1 CLIC3 CLNK CMTM1 COBLL1 COL6A3 COLGALT2 COMP CREB3L3 CRTAP CSF1 CTLA4 CXCR6 CYB5R2 CYP7B1 CYS1 CYSRT1 DAPK2 DDX4 DENND6B DLL3 DMGDH DNAAF4 DNAH10 DNAH11 DPCD DPY19L1 DUSP10 DUSP16 DUSP4 DYNC2H1 DYNC2LI1 DYNLT4 DYRK3 E2F1 EBI3 ECEL1 ECSCR EGR4 ENPP1 ENTPD7 EPAS1 EVI5 F2R FAAP24 FADS3 FAM110C FAM167A FAM43A FARP2 FCRL3 FERMT2 FEZ1 FGGY FHL2 FOXD1 FOXP3 FSIP1 G0S2 GADD45G GALM GEM GGT1 GGTLC1 GJB6 GJD3 GK GLDC GNA15 GNG4 GPR35 GPR68 GRHL1 HACD1 HDC HELLS HES5 HIC1 HOMER2 HOXB9 HS3ST1 HSD17B2 HSD17B6 HYAL3 ICA1 ICOS IFT56 IFT81 IGK IL17C IL17F IL1R1 IL1R2 IL22 IL2RA IL3 IL4 IL5 INA INPP1 IQSEC3 IRAK2 ISM1 ITGAX IZUMO4 JOSD2 KAZALD1 KCNA2 KCNG1 KCNK1 KCNK5 KCTD15 KHDC1 KLHDC9 KLK1 KREMEN2 KSR1 LAG3 LAIR2 LAMB3 LEPR LETM2 LGALS12 LIM2 LMCD1 LRG1 LRRC32 LRRC34 LRRC61 LRRC75B LRTOMT LYLDT1 MAF MAN1A1 MAP1LC3A MAP7 MB MCAM MCTP2 ME3 MLF1 MPHOSPH6 MPP3 MPST NANOS3 NAPSA NCALD NCMAP NEDD9 NFIA NFIL3 NFKBIA NFKBID NIPAL2 NKD2 NME7 NMUR1 NR4A3 NR5A2 NRARP NRSN2 NT5DC2 NTRK1 NUDT21 OAZ3 OBSL1 ODAD4 OR52N5 OSBP2 OTUB2 OTUD7A OXCT2 P2RY14 P4HA2 PALLD PANK1 PAQR4 PARD6G PARPBP PDE4A PDGFA PFN4 PHLPP1 PIGQ PIP5K1B PKP2 PLAT PLEKHG1 PLEKHG2 PMCH PNMA6A POGLUT2 POLN POU2AF1 POU2F2 POU4F1 PPP1R36 PRDM1 PRR29 PTGER1 PTPN3 PYCR1 PYHIN1 RAB11FIP1 RAB37 RAB38 RAB9B RAMP3 RBBP8 RELL1 RET RGS3 RGS9 RNF207 RNF32 RUBCNL RUNX2 RYR1 SANBR SARDH SCLY SDC4 SEC14L4 SEPTIN8 SETBP1 SFT2D1 SGPP2 SLC14A1 SLC16A6 SLC16A9 SLC1A4 SLC24A3 SLC25A20 SLC25A4 SLC27A2 SLC28A3 SLC35F2 SLC35G2 SLC41A2 SLC44A3 SLCO4A1 SMOX SNX9 SOCS2 SPA17 SPAG1 SPAG4 SPATA45 SPECC1 SPIN4 SPOCD1 SPSB1 SRGN ST7 STON1 STRA6 STRIP2 SYCE3 SYNGR3 TEAD4 TENT5C TESC TEX30 THBS4 TIE1 TKTL1 TLCD1 TLCD3A TLCD5 TMEM108 TMEM120A TMEM217 TMEM273 TMEM44 TMEM53 TMEM89 TMPRSS3 TNC TNFRSF11A TNFRSF18 TNFRSF1B TNFRSF4 TNFRSF8 TNFRSF9 TOGARAM2 TOX2 TPRG1 TRAF4 TRAPPC2 TRIB1 TRIM31 TRPS1 TSPAN2 TTBK1 TTC7A UCK2 VDR VGF VWCE WNK2 WNT5B YWHAQ ZBTB32 ZC3H12D ZDHHC14 ZDHHC23 ZNF503 ZSCAN31 ZSCAN9
